Paper: PMC8353254
Gene lists read by software from the paper's tables and supplementary files (Rummagene). Names were converted to human gene symbols, whatever the organism studied; row order is not kept.

Column: fimmu-12-718686.nxml--Targeted_antigen
Caption: gene-edited interleukin-CAR-T for malignancies are under way at several medical centers around the world (**Table 3**)  Clinical trial summary of gene-edited interleukin CAR-T cellsEGFRCD19Nectin4/FAPGD2CD19/CD20GPC3CD138, integrin β7, CS1, CD38 and BCMACD5MUC16
Genes (5): CD19, CD5, MUC16, GPC3, EGFR
